Paper: PMC5120489 (part 1 of 9)
Gene lists read by software from the paper's tables and supplementary files (Rummagene). Names were converted to human gene symbols, whatever the organism studied; row order is not kept.

Column: 12885_2016_2899_MOESM14_ESM.xlsx-PCF_Amp_Del-Unnamed_1
Genes (197): SLC2A5, ATAD3A, ZBTB48, OR4F5, PRAMEF19, CTRC, DNAJC11, CPLANE2, TMEM82, CCDC27, HES3, SCNN1D, OR4F3, KLHL21, LZIC, HES5, ANGPTL7, DNAJC16, PRAMEF10, EPHA2, PRAMEF5, CELA2B, UTS2, DFFA, AGTRAP, TMEM51, PRAMEF8, TNFRSF25, SLC25A34, PUSL1, MIIP, PLEKHG5, KCNAB2, ESPN, NPPB, CASP9, DRAXIN, FBXO6, PRAMEF1, TMEM201, OR4F29, PRAMEF14, FBXO42, MEGF6, SKI, CORT, HES4, EXOSC10, DHRS3, ENO1, ISG15, TP73, CDK11A, PRKCZ, CASZ1, SLC25A33, PRAMEF12, C1QTNF12, FBLIM1, PLCH2, TPRG1L, HES2, ZBTB17, PRAMEF7, GNB1, FBXO44, TMEM240, CLCNKA, PRDM2, MIB2, RBP7, AADACL3, ATAD3B, DISP3, ACTRT2, C1orf174, OR4F16, UBE2J2, AADACL4, CLCN6, AGMAT, CTNNBIP1, NPPA, HNRNPCL1, RER1, NOC2L, ACOT7, PRAMEF4, PRAMEF6, CCNL2, TNFRSF18, PHF13, PDPN, CFAP74, THAP3, EFHD2, DFFB, PRDM16, ARHGEF19, C1orf159, PGD, VAMP3, SLC35E2B, PRAMEF9, SPSB1, GABRD, PRAMEF18, GPR153, MTHFR, DVL1, TAS1R3, SPEN, FAAP20, CLCNKB, TNFRSF4, SDF4, INTS11, WRAP73, AURKAIP1, PRAMEF13, PRXL2B, GPR157, TNFRSF8, CDK11B, SLC2A7, SRARP, ACAP3, VWA1, PLOD1, MFN2, ICMT, B3GALT6, ATAD3C, AGRN, SAMD11, ERRFI1, CALML6, NOL9, CPTP, PARK7, PIK3CD, LRRC47, RERE, RPL22, NADK, SSU72, KIAA2013, TNFRSF1B, H6PD, MXRA8, MORN1, CA6, CLSTN1, CFAP107, SRM, PLEKHM2, MRPL20, PRAMEF15, MASP2, DDI2, MMEL1, TARDBP, TNFRSF9, PLEKHN1, CELA2A, VPS13D, KLHL17, TAS1R1, PANK4, ARHGEF16, MTOR, FBXO2, PRAMEF17, NMNAT1, PRAMEF20, UBIAD1, AJAP1, HSPB7, TMEM52, MMP23B, TNFRSF14, MAD2L2, PEX10, PRAMEF2, RNF207, PEX14, KIF1B, FAM131C, CAMTA1, CIROZ, NPHP4, CHD5, CEP104, SLC45A1, PER3, UBE4B, TTLL10

Column: 12885_2016_2899_MOESM14_ESM.xlsx-PCF_Amp_Del-Unnamed_2; 12885_2016_2899_MOESM14_ESM.xlsx-CBS_Amp_Del-Unnamed_2
Genes (16): MUL1, PLA2G2E, NBL1, PLA2G2C, PLA2G2A, RNF186, PLA2G2D, CAMK2N1, HTR6, PLA2G5, FAM43B, MICOS10, UBXN10, PLA2G2F, OTUD3, TMCO4

Column: 12885_2016_2899_MOESM14_ESM.xlsx-PCF_Amp_Del-Unnamed_4
Genes (82): RHBDL2, RSPO1, GJB4, MTF1, SMAP2, HEYL, POU3F1, ZFP69B, MFSD2A, BMP8B, GJA9, ZMYM4, COL9A2, SF3A3, AGO3, UTP11, MRPS15, ADPRS, RIMS3, DLGAP3, EVA1B, AKIRIN1, EPHA10, MYCL, LSM10, DNALI1, TRIT1, ZFP69, STK40, CDCA8, TFAP2E, EXO5, MYCBP, AGO1, MANEAL, GRIK3, GJA4, ZMYM6, COL8A2, PPT1, NCDN, MACF1, OXCT2, ZC3H12A, TEKT2, PABPC4, MAP7D1, SNIP1, GJB5, MEAF6, SFPQ, NT5C1A, THRAP3, CAP1, ZMPSTE24, HPCAL4, ZNF684, YRDC, CSF3R, MNMIP1, NDUFS5, KIAA0319L, GNL2, PPIE, ZMYM1, OSCP1, GJB3, BMP8A, TRAPPC3, RLF, TMCO2, C1orf216, FHL3, AIRIM, RRAGC, C1orf122, AGO4, NFYC, PSMB2, SMIM12, INPP5B, CLSPN

Column: 12885_2016_2899_MOESM14_ESM.xlsx-PCF_Amp_Del-Unnamed_9
Genes (267): KCNN3, KPRP, PRKAB2, EFNA4, ANP32E, ATP8B2, SF3B4, CELF3, CCT3, SELENBP1, LCE4A, FMO5, PLEKHO1, UBAP2L, S100A1, MINDY1, H3C15, TDRD10, MTX1, LCE2A, TPM3, RORC, PAQR6, DPM3, SPRR3, SPRR2G, ZBTB7B, ENTREP3, POLR3GL, POLR3C, SPRR2E, H2AC20, SMCP, ANKRD35, SPRR2F, SCAMP3, NBPF11, PMVK, ENSA, CDC42SE1, VPS72, SLC27A3, LENEP, PPIAL4A, UBE2Q1, S100A10, NUP210L, TXNIP, PEX11B, FLG, LCE1F, BGLAP, TMOD4, HDGF, FLAD1, H2BC21, THBS3, CTSK, HCN3, TTC24, RPRD2, CRNN, TCHH, CLK2, IQGAP3, PBXIP1, NBPF20, ITGA10, PYGO2, CGN, TUFT1, LCE5A, BCAN, DCST1, SPRR1A, RAB13, SEMA4A, ETV3L, NBPF14, EFNA1, CHTOP, FCGR1A, INSRR, ADAMTSL4, NBPF10, PDZK1, HAX1, SPRR1B, ARNT, PEAR1, TMEM79, NUDT17, H2BC18, GPATCH4, RBM8A, RUSC1, ANXA9, CIART, NBPF15, THEM5, PI4KB, HJV, HRNR, DAP3, H3C14, LINGO4, KHDC4, ASH1L, GATAD2B, TDRKH, APH1A, SCNM1, S100A2, H2AC19, CHRNB2, CERS2, SPRR4, YY1AP1, CTSS, CREB3L4, SYT11, SHE, FLG2, H2AC18, ISG20L2, CFAP141, SEC22B, PGLYRP4, MRPL9, MEX3A, OTUD7B, GPHRB, LCE3D, LCE2B, S100A4, LCE2C, TIPE2, HORMAD1, SLC50A1, BCL9, IL6R, S100A8, VPS45, NTRK1, SPRR2B, PIP5K1A, INTS3, RNF115, S100A16, LCE3E, LCE1B, H4C14, RIT1, SH2D2A, LCE1D, LCE2D, EFNA3, SLC39A1, PIAS3, GJA5, NES, GBA1, TRIM46, JTB, DENND4B, CKS1B, LCE1C, S100A5, ANKRD34A, LIX1L, PRCC, PKLR, RUMY2, S100A9, GON4L, BOLA1, PSMB4, TARS2, GPHRA, PGLYRP3, S100A11, NOTCH2, METTL25B, S100A6, RXFP4, GOLPH3L, VHLL, S100A12, CHD1L, ADAR, IVL, S100A13, LRRC71, NAXE, C1orf56, ECM1, GLMP, SNX27, S100A14, LCE1A, MEF2D, UBQLN4, SV2A, MTMR11, S100A7A, LELP1, MCL1, ILF2, SMG5, LCE3A, S100A7, SETDB1, MRPS21, H4C15, RPS27, TSACC, MRPL24, PMF1, GJA8, POGZ, AQP10, LCE1E, C1orf54, ACP6, PSMD4, S100A3, LCE3B, HAPLN2, CRABP2, LAMTOR2, ARHGEF2, ZNF687, CRTC2, RHBG, OAZ3, PDE4DIP, LCE3C, PRUNE1, NPR1, KRTCAP2, SLC25A44, SSR2, LYSMD1, BNIPL, FDPS, SPRR2A, CD160, ARHGEF11, RAB25, LTAP1, MSTO1, PRPF3, TCHHL1, CRCT1, MLLT11, SPRR2D, SEMA6C, DCST2, LMNA, RFX5, CA14, H2AC21, MUC1, THEM4, ADAM15, SNAPIN, SHC1

Column: 12885_2016_2899_MOESM14_ESM.xlsx-PCF_Amp_Del-Unnamed_10
Genes (5): ARNT, CTSK, HORMAD1, CTSS, GOLPH3L

Column: 12885_2016_2899_MOESM14_ESM.xlsx-PCF_Amp_Del-Unnamed_12; 12885_2016_2899_MOESM14_ESM.xlsx-CBS_Amp_Del-Unnamed_9
Genes (24): UBQLN4, SEMA4A, LMNA, PAQR6, KHDC4, DAP3, RAB25, PMF1, ARHGEF2, SSR2, LAMTOR2, GLMP, SLC25A44, VHLL, RIT1, MEX3A, SMG5, YY1AP1, SYT11, CCT3, RXFP4, TMEM79, BGLAP, GON4L

Column: 12885_2016_2899_MOESM14_ESM.xlsx-PCF_Amp_Del-Unnamed_13; 12885_2016_2899_MOESM14_ESM.xlsx-CBS_Amp_Del-Unnamed_10
Genes (69): PCP4L1, OLFML2B, NUF2, COPA, CFAP126, RXRG, RGS5, SH2D1B, ATF6, ARHGAP30, CASQ1, NDUFS2, SLAMF7, LY9, SDHC, PEA15, ALDH9A1, USF1, FCRLB, NIT1, CD84, MPZ, FCER1G, F11R, FCGR3A, ATP1A2, B4GALT3, KLHDC9, PPOX, SPATA46, NCSTN, ITLN1, LMX1A, USP21, HSD17B7, ATP1A4, CD48, NHLH1, SLAMF6, ADAMTS4, PEX19, HSPA6, FCRLA, APOA2, SLAMF1, ITLN2, FCGR2C, DUSP12, CCDC190, UFC1, UAP1, UHMK1, RGS4, NR1I3, PFDN2, MGST3, TOMM40L, PBX1, DEDD, FCGR2A, VANGL2, DCAF8, NECTIN4, DDR2, FCGR2B, CD244, NOS1AP, FCGR3B, LRRC52

Column: 12885_2016_2899_MOESM14_ESM.xlsx-PCF_Amp_Del-Unnamed_14; 12885_2016_2899_MOESM14_ESM.xlsx-CBS_Amp_Del-Unnamed_11
Genes (78): NIBAN1, RABGAP1L, COLGALT2, ABL2, COP1, RGS8, TSEN15, RNF2, GLUL, MR1, SERPINC1, CENPL, TNR, LAMC2, RGL1, ZBTB37, TOR1AIP1, KIAA1614, ZNF648, RASAL2, TRMT1L, SEC16B, HMCN1, ANKRD45, RNASEL, TNFSF4, AXDND1, PAPPA2, SWT1, LHX4, CACYBP, EDEM3, TOR3A, PIGC, SLC9C2, TEX35, C1orf105, DARS2, IVNS1ABP, ANGPTL1, KLHL20, TEDDM1, NCF2, GPR52, SUCO, SMG7, TNFSF18, FASLG, QSOX1, PRDX6, DHX9, NPL, RC3H1, IER5, NMNAT2, ARPC5, NPHS2, DNM3, RALGPS2, MRPS14, CEP350, SOAT1, FAM163A, APOBEC4, TOR1AIP2, TDRD5, CACNA1E, FAM20B, SHCBP1L, STX6, LAMC1, RGS16, BRINP2, XPR1, ACBD6, C1orf21, TNN, ASTN1

Column: 12885_2016_2899_MOESM14_ESM.xlsx-PCF_Amp_Del-Unnamed_15
Genes (7): TOR3A, ANGPTL1, SOAT1, AXDND1, ABL2, RALGPS2, FAM20B

Column: 12885_2016_2899_MOESM14_ESM.xlsx-PCF_Amp_Del-Unnamed_16
Genes (120): PPFIA4, ARL8A, ELF3, PRELP, KISS1, RABIF, PM20D1, CR1, CSRP1, INAVA, IPO9, SNRPE, IRF6, LEMD1, CTSE, NUAK2, C4BPB, ZC3H11A, UBE2T, CNTN2, PHLDA3, SRGAP2, MAPKAPK2, NR5A2, IGFN1, OPTC, UTP25, PIGR, G0S2, SYT14, NAV1, ZNF281, CDK18, PLEKHA6, TNNT2, GPR25, CYB5R1, GOLT1A, CAMSAP2, C1orf74, ATP2B4, CD55, ELK4, LAD1, MYOG, SHISA4, PPP1R15B, PFKFB2, AVPR1B, MDM4, PLXNA2, KLHL12, HSD11B1, IL20, PKP1, TMEM81, SOX13, IL19, IL10, RCOR3, YOD1, SLC45A3, TMEM183A, KCNH1, CR2, TMEM9, TRAF5, SLC26A9, SYT2, RHEX, LGTN, CACNA1S, SLC60A1, DYRK3, C1orf116, REN, SERTAD4, C4BPA, PTPN7, CHI3L1, LRRN2, KIF21B, GPR37L1, NUCKS1, CR1L, PIK3C2B, KDM5B, LGR6, BTG2, LMOD1, LAX1, MYBPH, FCMR, CD34, ADIPOR1, NFASC, DSTYK, LAMB3, TMCC2, RAB29, KLHDC8A, DDX59, ADORA1, RASSF5, RBBP5, TIMM17A, PPP1R12B, IL24, RNPEP, CAMK1G, CD46, TRAF3IP3, ETNK2, CHIT1, TNNI1, SLC41A1, HHAT, KIF14, IKBKE, FMOD

Column: 12885_2016_2899_MOESM14_ESM.xlsx-PCF_Amp_Del-Unnamed_17
Genes (7): CR1L, CR1, C4BPA, CD46, C4BPB, CR2, CD55

Column: 12885_2016_2899_MOESM14_ESM.xlsx-PCF_Amp_Del-Unnamed_18; 12885_2016_2899_MOESM14_ESM.xlsx-CBS_Amp_Del-Unnamed_16
Genes (11): HLX, MTARC2, EPRS1, SLC30A10, IARS2, MARK1, LYPLAL1, BPNT1, MTARC1, C1orf115, RAB3GAP2

Column: 12885_2016_2899_MOESM14_ESM.xlsx-PCF_Amp_Del-Unnamed_19
Genes (6): WDR26, CNIH4, NVL, FBXO28, TP53BP2, DEGS1

Column: 12885_2016_2899_MOESM14_ESM.xlsx-PCF_Amp_Del-Unnamed_22
Genes (22): OR2T11, AHCTF1, OR2T5, OR2T27, OR2T3, SH3BP5L, ZNF672, OR2T35, OR2T34, KIF26B, SMYD3, OR2G6, ZNF692, SCCPDH, OR2T2, OR2T10, PGBD2, OR2T29, TFB2M, CNST, ZNF695, OR14I1

Column: 12885_2016_2899_MOESM14_ESM.xlsx-PCF_Amp_Del-Unnamed_23; 12885_2016_2899_MOESM14_ESM.xlsx-CBS_Amp_Del-Unnamed_23
Genes (7): ALLC, TRAPPC12, EIPR1, ADI1, COLEC11, RNASEH1, RPS7

Column: 12885_2016_2899_MOESM14_ESM.xlsx-PCF_Amp_Del-Unnamed_24
Genes (48): SPATA31H1, EMILIN1, GPN1, SNX17, GCKR, EIF2B4, CCDC121, GALNT14, SLC4A1AP, ALK, PREB, RBKS, NRBP1, CLIP4, DNAJC5G, FOSL2, PLB1, UCN, ATRAID, TRIM54, SLC5A6, MAPRE3, GTF3C2, ABHD1, MPV17, SLC30A3, BABAM2, ZNF513, CGREF1, YPEL5, FNDC4, CAPN13, SPDYA, KRTCAP3, PPP1CB, PRR30, MRPL33, PPM1G, WDR43, LBH, LCLAT1, SUPT7L, KHK, IFT172, TCF23, ZNF512, AGBL5, CAD

Column: 12885_2016_2899_MOESM14_ESM.xlsx-PCF_Amp_Del-Unnamed_26
Genes (6): SRSF7, DHX57, ATL2, HNRNPLL, GEMIN6, GALM

Column: 12885_2016_2899_MOESM14_ESM.xlsx-PCF_Amp_Del-Unnamed_27
Genes (9): MTA3, HAAO, KCNG3, OXER1, PLEKHH2, EML4, COX7A2L, ZFP36L2, THADA

Column: 12885_2016_2899_MOESM14_ESM.xlsx-PCF_Amp_Del-Unnamed_28
Genes (9): COMMD1, CCT4, USP34, SANBR, PUS10, REL, B3GNT2, PEX13, XPO1

Column: 12885_2016_2899_MOESM14_ESM.xlsx-PCF_Amp_Del-Unnamed_29
Genes (8): TEKT4, MAL, PROM2, ZNF2, MRPS5, KCNIP3, FAHD2A, ZNF514

Column: 12885_2016_2899_MOESM14_ESM.xlsx-PCF_Amp_Del-Unnamed_32
Genes (16): HECW2, MOB4, PGAP1, SF3B1, HSPD1, PLCL1, COQ10B, HSPE1, STK17B, DNAH7, BOLL, GTF3C3, C2orf66, MARS2, ANKRD44, RFTN2

Column: 12885_2016_2899_MOESM14_ESM.xlsx-PCF_Amp_Del-Unnamed_33; 12885_2016_2899_MOESM14_ESM.xlsx-CBS_Amp_Del-Unnamed_34
Genes (72): RAMP1, IFT54, ING5, AGAP1, ESPNL, OR6B2, THAP4, NDUFA10, GPC1, UGT1A4, DTYMK, COL6A3, UGT1A7, UGT1A8, ILKAP, ASB1, UGT1A9, KIF1A, UGT1A10, TRPM8, D2HGDH, DRC11, AQP12A, GBX2, LRRFIP1, PASK, MAB21L4, PER2, MLPH, BOK, CAPN10, UGT1A6, OTOS, ANKMY1, RBM44, ACKR3, ASB18, KLHL30, ARL4C, ANO7, OR6B3, PRLH, AQP12B, MTERF4, GAL3ST2, COPS9, AGXT, HDAC4, SPP2, SNED1, UGT1A5, SH3BP4, DGKD, ATG4B, HJURP, UBE2F, PDCD1, NEU4, PPP1R7, STK25, HES6, DUSP28, UGT1A1, HDLBP, RNPEPL1, UGT1A3, GPR35, FARP2, USP40, RAB17, COPS8, SCLY

Column: 12885_2016_2899_MOESM14_ESM.xlsx-PCF_Amp_Del-Unnamed_34
Genes (49): RBM44, ING5, GAL3ST2, RNPEPL1, OR6B3, KIF1A, THAP4, ATG4B, AQP12A, MTERF4, OR6B2, ILKAP, NEU4, ANKMY1, AQP12B, PPP1R7, PASK, GPR35, D2HGDH, HDAC4, BOK, ESPNL, COPS9, HES6, MLPH, DUSP28, DTYMK, SCLY, MAB21L4, CAPN10, PER2, KLHL30, UBE2F, PRLH, OTOS, NDUFA10, ASB1, AGXT, ANO7, RAMP1, FARP2, RAB17, LRRFIP1, IFT54, PDCD1, HDLBP, GPC1, SNED1, STK25

Column: 12885_2016_2899_MOESM14_ESM.xlsx-PCF_Amp_Del-Unnamed_35
Genes (83): HRH1, METTL6, BRPF1, BRK1, SETD5, COLQ, IL17RC, CAPN7, OXTR, VGLL4, OXNAD1, SSUH2, LHFPL4, TAMM41, OGG1, TTLL3, LMCD1, IQSEC1, IRAK2, MTMR14, ATG7, SLC6A6, GRIP2, TMEM40, TADA3, XPC, FANCD2OS, EAF1, PLCL2, CPNE9, TIMP4, LSM3, SLC6A11, SRGAP3, VHL, TATDN2, WNT7A, SLC6A1, SH3BP5, CAV3, KCNH8, DPH3, HACL1, MKRN2, RAF1, ANKRD28, RBSN, GALNT15, FBLN2, CRELD1, TSEN2, RFTN1, IL17RE, SATB1, EMC3, CHCHD4, PRRT3, HDAC11, SEC13, DAZL, RPUSD3, BTD, NR2C2, CAMK1, CAND2, TMEM43, RAD18, FAM194C, JAGN1, GHRL, FANCD2, MRPS25, CIDEC, NUP210, RPL32, THUMPD3, ATP2B2, ARPC4, SYN2, FGD5, PPARG, CCDC174, TBC1D5

Column: 12885_2016_2899_MOESM14_ESM.xlsx-PCF_Amp_Del-Unnamed_36
Genes (12): FBLN2, CAND2, TMEM40, SYN2, MKRN2, RAF1, IQSEC1, RPL32, HDAC11, PPARG, NUP210, TSEN2

Column: 12885_2016_2899_MOESM14_ESM.xlsx-PCF_Amp_Del-Unnamed_37
Genes (6): UBE2E1, UBE2E2, NKIRAS1, RPL15, NR1D2, THRB

Column: 12885_2016_2899_MOESM14_ESM.xlsx-PCF_Amp_Del-Unnamed_38
Genes (245): NPRL2, RRP9, KIF15, MST1, ZNF35, ZNF620, KIAA1143, PARP3, TMEM115, SEMA3B, UQCRC1, P4HTM, EIF1B, GPR62, AMIGO3, KCTD6, RFT1, SLC25A20, IQCF3, LARS2, CTNNB1, ITIH1, ZNF589, KLHDC8B, DCAF1, RAD54L2, IL17RD, CCDC51, ACOX2, ENTPD3, DNAH12, ZNF619, FAM3D, CAMKV, USP19, ZBTB47, RBM6, SS18L2, ATRIP, DOCK3, RNF123, RBM5, TLR9, GNL3, ZKSCAN7, ACTR8, MST1R, TMA7, NKTR, FYCO1, PDHB, DAG1, ABHD5, DCP1A, WDR6, GNAI2, SLC38A3, SELENOK, CXCR6, NT5DC2, ZNF662, CCR1, SACM1L, CCRL2, HHATL, AMT, LTF, KLHL18, DENND6A, CYP8B1, ZMYND10, APPL1, STAB1, HYAL2, CACNA1D, LAMB2, ELP6, SCAP, DHX30, ARHGEF3, PHF7, TMEM158, SLC6A20, RPL29, CLEC3B, TASOR, ARF4, LZTFL1, PRSS50, TNNC1, ABHD14A, TUSC2, HIGD1A, STIMATE, BSN, PCBP4, IP6K2, CCR5, INKA1, CCR2, SPATA12, POC1A, CHDH, ZNF502, IMPDH2, SEMA3G, TRAIP, CCR9, CCDC66, KLHL40, ARIH2, LYZL4, FEZF2, NBEAL2, UCN2, TMIE, ZDHHC3, PPM1M, FAM107A, QRICH1, FHIT, HEMK1, ERC2, LSMEM2, GRM2, FBXW12, GLT8D1, CCDC13, MAP4, SLC26A6, XCR1, CFAP20DC, RPL14, NCKIPSD, PTPN23, ALAS1, RTP3, SMARCC1, TKT, ZNF445, COL7A1, LIMD1, FLNB, RBM15B, SETD2, IFRD2, KIF9, ZNF197, SLMAP, HYAL3, CDC25A, DALRD3, CACNA2D2, ACY1, DUSP7, DNAH1, PRKAR2A, ALS2CL, SPINK8, ZNF501, IL17RB, C3orf18, RHOA, CCK, TWF2, NME6, PTPRG, CADPS, GLYCTK, HYAL1, CSPG5, CYB561D2, PFKFB4, IP6K1, PBRM1, ZNF621, ULK4, MUSTN1, ASB14, LRRC2, NISCH, WDR82, IHO1, CAMP, DNASE1L3, GMPPB, CCR3, TEX264, MANF, TMEM42, IQCF2, APEH, CCDC71, CISH, ABHD14B, CDCP1, GNAT1, UBA7, VIPR1, TMEM89, IQCF1, TGM4, SNRK, TCAIM, POMGNT2, EXOSC7, LRTM1, TRAK1, PDE12, HESX1, CACNA2D3, SEMA3F, NDUFAF3, ITIH3, PTH1R, MYRIP, ANO10, PXK, CEP15, TCTA, CCDC12, ITIH4, TREX1, GPX1, BAP1, ABHD6, PLXNB1, C3orf62, NICN1, NEK4, SEC22C, SPCS1, ZNF660, USP4, WNT5A, CELSR3, MAPKAPK3, RPP14, RASSF1, MYL3, PRKCD, SFMBT1, MON1A, SHISA5, CRIPTO

Column: 12885_2016_2899_MOESM14_ESM.xlsx-PCF_Amp_Del-Unnamed_39; 12885_2016_2899_MOESM14_ESM.xlsx-CBS_Amp_Del-Unnamed_36
Genes (110): TREX1, IQCF3, RPL29, HEMK1, SEMA3F, RRP9, GNAT1, USP4, GRM2, GPR62, NICN1, CISH, DCAF1, WDR82, SLC26A6, INKA1, PBRM1, TWF2, NISCH, CYB561D2, TEX264, C3orf62, TNNC1, IP6K1, MST1, ABHD14A, BSN, RASSF1, CAMKV, SHISA5, POC1A, UQCRC1, IP6K2, MST1R, TMA7, IQCF1, STAB1, CELSR3, APEH, NCKIPSD, TRAIP, ACY1, RBM5, P4HTM, DNAH1, PPM1M, QRICH1, SLC25A20, NT5DC2, SEMA3B, DUSP7, BAP1, LSMEM2, RAD54L2, ABHD14B, UCN2, LAMB2, CCDC71, CCDC51, AMT, TMEM115, ALAS1, KLHDC8B, HYAL1, RBM6, MON1A, NDUFAF3, GMPPB, C3orf18, SPINK8, PRKAR2A, IMPDH2, PFKFB4, IHO1, PARP3, DOCK3, PLXNB1, GPX1, USP19, TCTA, RHOA, NPRL2, RBM15B, HYAL2, ATRIP, UBA7, IQCF2, GNAI2, GLYCTK, ARIH2, TLR9, SEMA3G, SLC38A3, DALRD3, MANF, PHF7, DAG1, HYAL3, MAPKAPK3, TUSC2, WDR6, FBXW12, ZMYND10, CACNA2D2, IFRD2, PCBP4, RNF123, COL7A1, AMIGO3, TMEM89

Column: 12885_2016_2899_MOESM14_ESM.xlsx-PCF_Amp_Del-Unnamed_40
Genes (16): MUC13, KLF15, ZXDC, ALDH1L1, ROPN1B, UROC1, SLC12A8, HEG1, C3orf22, SNX4, CFAP100, TXNRD3, OSBPL11, CHST13, ZNF148, SLC41A3

Column: 12885_2016_2899_MOESM14_ESM.xlsx-PCF_Amp_Del-Unnamed_41
Genes (41): C3orf22, PRR23E, PLXNA1, GP9, MCM2, PLXND1, EFCAB12, PODXL2, MGLL, GATA2, H1-8, EFCC1, KBTBD12, RHO, RAB7A, SEC61A1, ACAD9, TXNRD3, COPG1, MBD4, ABTB1, RUVBL1, DNAJB8, CNBP, TPRA1, EEFSEC, HMCES, CFAP100, H1-10, KLF15, RPN1, CFAP92, ZXDC, RAB43, CHCHD6, TMCC1, IFT122, TRH, CHST13, UROC1, ISY1

Column: 12885_2016_2899_MOESM14_ESM.xlsx-PCF_Amp_Del-Unnamed_42
Genes (219): BOC, TF, ARHGAP31, COPG1, RBP2, ATP6V1A, DRD3, STAG1, RHO, GCSAM, KPNA1, CASR, COPB2, CD200, CLSTN2, ACAD9, HACD2, XRN1, SLC9C1, H1-8, RAB7A, MRAS, PARP15, QTRT2, RBP1, PCOLCE2, PLCXD2, TXNRD3, ITGB5, RUVBL1, B4GALT4, SLC35G2, CFAP44, OSBPL11, ATG3, RAB6B, ADPRH, PRR23E, PDIA5, KY, TRIM42, CFAP91, MRPL3, RYK, PIK3R4, SRPRB, CSTA, CCDC80, ISY1, RAB43, RASA2, TIGIT, GPR156, NUDT16, NR1I2, SLC41A3, TMEM108, CD200R1, SEMA5B, PHLDB2, NPHP3, SLC35A5, C3orf52, CCDC191, SEC61A1, HSPBAP1, UMPS, ZXDC, CPNE4, FBXO40, ROPN1, MIX23, KALRN, GATA2, COL6A6, SLC9A9, FAM162A, POPDC2, SLC49A4, ROPN1B, NDUFB4, RMP64, SLC15A2, IQCB1, ALDH1L1, GP9, ABHD10, ANAPC13, PXYLP1, CFAP92, CDV3, CD86, SEC22A, UPK1B, GOLGB1, NME9, TMCC1, TEX55, CHST2, DZIP1L, SNX4, AMOTL2, PLA1A, ACP3, ADCY5, CD96, PODXL2, PAQR9, ZNF148, MCM2, C3orf22, GAP43, TOPBP1, BTLA, TMPRSS7, FSTL1, ZBTB38, PLS1, COX17, ABTB1, RPN1, BFSP2, PIK3CB, A4GNT, LRRC58, EAF2, DBR1, PLXND1, SOX14, SLC25A36, IGSF11, COL6A5, TPRA1, NAA50, SPICE1, GTPBP8, USF3, ZBED2, EFCC1, CCDC14, MSL2, IFT122, HGD, PLXNA1, ESYT3, ATR, UBA5, DIPK2A, TAGLN3, CLDN18, CD80, NEK11, EEFSEC, POLQ, HEG1, GRAMD1C, MYLK, MRPS22, ATP1B3, H1-10, HCLS1, CNBP, CEP63, WDR5B, FAIM, ILDR1, NMNAT3, CD200R1L, DNAJC13, RNF7, U2SURP, SIDT1, DNAJB8, GRK7, DTX3L, TFDP2, EPHB1, KLF15, SLC12A8, CFAP100, PARP14, TMEM39A, PCCB, NCK1, ASTE1, STXBP5L, SPSB4, GTF2E1, LSAMP, MGLL, ZNF80, CEP70, RABL3, IL20RB, MUC13, TIMMDC1, UROC1, ARMC8, ATP2C1, GK5, TRH, CHST13, HMCES, ACAD11, POGLUT1, SLCO2A1, ARGFX, ZDHHC23, NECTIN3, ZBTB20, PPP2R3A, MBD4, FOXL2, CHCHD6, KBTBD12, EFCAB12, TRPC1, PARP9, GSK3B

Column: 12885_2016_2899_MOESM14_ESM.xlsx-PCF_Amp_Del-Unnamed_43; 12885_2016_2899_MOESM14_ESM.xlsx-CBS_Amp_Del-Unnamed_39
Genes (22): PHC3, GPR160, SKIL, PLD1, TNFSF10, LRRC31, FNDC3B, TNIK, EIF5A2, PRKCI, ACTRT3, CLDN11, SLC7A14, SEC62, GHSR, NCEH1, RPL22L1, SLC2A2, LRRC34, MYNN, MECOM, SAMD7

Column: 12885_2016_2899_MOESM14_ESM.xlsx-PCF_Amp_Del-Unnamed_44
Genes (9): HTR3C, KLHL6, KLHL24, PARL, ABCC5, HTR3D, MCF2L2, YEATS2, MAP6D1

Column: 12885_2016_2899_MOESM14_ESM.xlsx-PCF_Amp_Del-Unnamed_46; 12885_2016_2899_MOESM14_ESM.xlsx-CBS_Amp_Del-Unnamed_42
Genes (115): IL1RAP, CHRD, RFC4, ATP13A5, ECE2, TM4SF19, SST, RPL35A, LRRC15, ATP13A3, LIPH, ABCC5, LRCH3, PIGZ, RTP1, THPO, APOD, FAM131A, MELTF, IGF2BP2, KLHL6, MAP3K13, DVL3, B3GNT5, HRG, PCYT1A, PAK2, DGKG, OPA1, PPP1R2, ST6GAL1, CLDN16, HTR3C, RTP2, PARL, ETV5, YEATS2, FYTTD1, TP63, DRC9, DNAJB11, LPP, ADIPOQ, PIGX, TMEM41A, WDR53, ALG3, SMCO1, MUC4, BDH1, TRA2B, XXYLT1, FETUB, CCDC50, VPS8, LAMP3, UBXN7, RUBCN, ZDHHC19, FAM43A, ACAP2, NRROS, EIF4G1, KNG1, MUC20, CAMK2N2, LMLN, ATP13A4, CEP19, AHSG, MB21D2, CLCN2, EIF4A2, MCF2L2, TMEM44, PSMD2, OSTN, CPN2, AP2M1, FBXO45, HES1, CLDN1, MAGEF1, HTR3D, TFRC, P3H2, BCL6, TMEM207, MASP1, CRYGS, NCBP2, DYNLT2B, UTS2B, EIF2B5, RNF168, RTP4, TPRG1, TBCCD1, PLAAT1, MAP6D1, SLC51A, GP5, HTR3E, ABCF3, RPL39L, EPHB3, DLG1, TNK2, SENP2, SENP5, FGF12, LSG1, KLHL24, EHHADH, POLR2H

Column: 12885_2016_2899_MOESM14_ESM.xlsx-PCF_Amp_Del-Unnamed_47
Genes (67): NSD2, FAM193A, ZNF721, TMEM175, MAEA, TACC3, RGS12, HAUS3, RNF212, ZNF141, WFS1, HGFAC, ATP5ME, LYAR, UVSSA, TMEM129, MSX1, MRFAP1, ASPNAT, S100P, SLC75A1, SLC49A3, DGKQ, CYTL1, ZNF718, HTT, FAM53A, OTOP1, STK32B, SH3BP2, ADRA2C, SPON2, SLBP, STX18, RNF4, MAN2B2, TNIP2, POLN, PIGG, PPP2R2C, DOK7, NELFA, SLC26A1, FGFR3, NOP14, JAKMIP1, GAK, LETM1, ZNF595, LRPAP1, GRK4, NSG1, CRMP1, EVC2, EVC, MYL5, FGFRL1, IDUA, MXD4, ZFYVE28, PDE6B, PCGF3, ADD1, ZBTB49, TMEM128, CTBP1, CPLX1

Column: 12885_2016_2899_MOESM14_ESM.xlsx-PCF_Amp_Del-Unnamed_50; 12885_2016_2899_MOESM14_ESM.xlsx-CBS_Amp_Del-Unnamed_45
Genes (6): NOA1, SPINK2, IGFBP7, POLR2B, REST, HOPX

Column: 12885_2016_2899_MOESM14_ESM.xlsx-PCF_Amp_Del-Unnamed_51
Genes (15): USO1, CXCL9, MRPL1, CNOT6L, FRAS1, NAAA, CXCL10, SDAD1, CDKL2, CCNG2, CXCL11, ODAPH, CXCL13, G3BP2, PPEF2

Column: 12885_2016_2899_MOESM14_ESM.xlsx-PCF_Amp_Del-Unnamed_52
Genes (5): RAB33B, SETD7, MGARP, NDUFC1, NAA15

Column: 12885_2016_2899_MOESM14_ESM.xlsx-PCF_Amp_Del-Unnamed_53
Genes (14): PRIMPOL, CASP3, ENPP6, RWDD4, CDKN2AIP, CLDN22, ING2, ACSL1, HELT, STOX2, IRF2, CENPU, TRAPPC11, WWC2

Column: 12885_2016_2899_MOESM14_ESM.xlsx-PCF_Amp_Del-Unnamed_54; 12885_2016_2899_MOESM14_ESM.xlsx-CBS_Amp_Del-Unnamed_50
Genes (28): IRX2, NKD2, TPPP, TRIP13, SDHA, CLPTM1L, BRD9, SLC9A3, NDUFS6, ZDHHC11, SLC6A19, IRX4, IRX1, TERT, SLC12A7, CCDC127, PDCD6, SLC6A3, PLEKHG4B, EXOC3, ADAMTS16, MED10, CEP72, MRPL36, ICE1, SLC6A18, AHRR, LPCAT1

Column: 12885_2016_2899_MOESM14_ESM.xlsx-PCF_Amp_Del-Unnamed_56
Genes (265): SLC4A9, CNOT8, UBE2B, KLHL3, SLC26A2, SGCD, DNAJC18, TMCO6, UBE2D2, SYNPO, HTR4, PLAC8L1, LECT2, PCDHGA3, CDC23, ETF1, TIMD4, PCDHA1, PCDHB2, EGR1, PWWP2A, UBLCP1, PCDHB5, CDKL3, SEC24A, PPARGC1B, SMAD5, SLC36A3, HNRNPA0, PCDHB10, IL12B, PCDHGA8, WNT8A, ZNF300, PPP2R2B, SLC35A4, SPINK5, FCHSD1, SH3RF2, SAR1B, FABP6, SLC36A1, SOX30, DCTN4, UQCRQ, CTNNA1, PCDHGA9, PCDHB1, GALNT10, DCANP1, PCDHB15, TNIP1, EBF1, SPOCK1, LSM11, GDF9, PCDHB6, CAMLG, PCBD2, PCDHA11, HAVCR1, DIAPH1, PCDHAC2, GPR151, MRPL22, CD74, NMUR2, JAKMIP2, HBEGF, SPINK14, ADRB2, SPINK6, PCDHB8, SLC6A7, MYOT, ARSI, CCNJL, HAVCR2, ATOX1, PCDHGA6, SPINK1, FGF1, TGFBI, ANKHD1-EIF4EBP3, PCDHGA10, REEP2, CATSPER3, PCDHA3, PCDHB12, PFDN1, C5orf15, PKD2L2, PCDHGB6, CCDC69, RNF145, LRRTM2, ATP10B, ARAP3, RBM22, PCDHB9, HSPA9, SPINK7, FAT2, IL9, DPYSL3, STK32A, PCDHA8, ITK, PCDHGB7, PAIP2, GRPEL2, SPARC, PCDHA12, PTTG1, GNPDA1, POU4F3, SLC36A2, PCDHGA5, NRG2, PCDHA9, LARP1, CAMK2A, NR3C1, PCDHA5, NIPAL4, IK, PCDHGA7, DELE1, NDST1, TTC1, PCDHA6, GARIN3, ANXA6, TIFAB, ZCCHC10, PCDHGA11, DND1, TAF7, RNF14, RBM27, GRIA1, SCGB3A2, FAM114A2, PCDHA10, NDFIP1, SPINK9, C5orf24, CXCL14, FAXDC2, PCDHB7, TCOF1, PITX1, THG1L, YIPF5, PURA, GPX3, SPINK13, CSNK1A1, PCDHGB5, SPRY4, PCDHGA12, FAM53C, GFRA3, TXNDC15, MATR3, PCDHGB2, CSF1R, XTBD1, LARS1, SMIM3, PCYOX1L, GM2A, FNDC9, NME5, RPS14, AFF4, MED7, GABRB2, CD14, VDAC1, MFAP3, GLRA1, KCTD16, PCDH12, PCDHB11, FSTL4, NDUFA2, ABLIM3, MYOZ3, HARS2, TRPC7, AFAP1L1, CDC25C, BRD8, PCDHAC1, CLINT1, KDM3B, JADE2, CXXC5, SAP30L, MACROH2A1, PCDHGA2, PPP2CA, SH3TC2, NEUROG1, PCDHB16, ARHGAP26, HDAC3, PCDHB14, FAM13B, PCDHB13, CYSTM1, ECSCR, PCDHGA1, CDX1, PCDHA2, SLC23A1, PRELID2, PCDHA4, DDX46, PDE6A, CYFIP2, PCDHA7, PCDHGB4, TCF7, ADAM19, APBB3, EIF4EBP3, PSD2, SLU7, HARS1, SKP1, WDR55, TCERG1, PCDHGA4, G3BP1, PCDHGB1, SIL1, STING1, SRA1, IL17B, HMHB1, LEAP2, KIF4B, GEMIN5, SLC25A2, PCDHB4, ZMAT2, ADRA1B, PCDHA13, PCDHGC5, FBXO38, PCDH1, PCDHGC4, PCDHGB3, HSPA4, KIF20A, PDGFRB, HAND1, C1QTNF2, PCDHB3, ANKHD1, RELL2, PCDHGC3, TIGD6

Column: 12885_2016_2899_MOESM14_ESM.xlsx-PCF_Amp_Del-Unnamed_57
Genes (72): TRIM7, GRK6, OR4F29, BTNL3, UIMC1, RUFY1, PHYKPL, ZNF454, GRM6, RMND5B, MAML1, GPRIN1, ZFP62, SCGB3A1, DDX41, ZFP2, N4BP3, HNRNPAB, DOK3, PROP1, TBC1D9B, MXD3, EIF4E1B, NHP2, ZNF354C, HNRNPH1, OR2Y1, BTNL9, MGAT4B, BTNL8, RNF130, GFPT2, SNCB, CANX, OR2V2, CLK4, TMED9, ZNF354B, SLC34A1, TSPAN17, OR4F16, B4GALT7, FGFR4, COL23A1, PDLIM7, RASGEF1C, LMAN2, MAPK9, CDHR2, PRR7, ZNF346, F12, HK3, MGAT1, SQSTM1, UNC5A, RAB24, LTC4S, FAM153A, CNOT6, PRELID1, TRIM52, OR4F3, FLT4, PFN3, RACK1, ZNF354A, ADAMTS2, RGS14, TRIM41, NSD1, DBN1

Column: 12885_2016_2899_MOESM14_ESM.xlsx-PCF_Amp_Del-Unnamed_58
Genes (41): TXNDC5, FAM50B, HUS1B, F13A1, EXOC2, MYLK4, BLOC1S5, PXDC1, SSR1, RIPK1, RPP40, FARS2, TUBB2A, BMP6, FAM217A, LYRM4, EEF1E1, SERPINB6, CDYL, FOXC1, WRNIP1, CAGE1, BPHL, PRP4K, SLC22A23, FOXF2, NQO2, RREB1, SNRNP48, DUSP22, FOXQ1, GMDS, SERPINB1, IRF4, NRN1, DSP, ECI2, RIOK1, LY86, TUBB2B, SERPINB9

Column: 12885_2016_2899_MOESM14_ESM.xlsx-PCF_Amp_Del-Unnamed_59
Genes (72): NCR3, VARS2, LY6G6D, RNF5, CCHCR1, ATF6B, HSPA1A, C4B, HLA-C, PSORS1C2, CSNK2B, PRRT1, VWA7, ATP6V1G2, FKBPL, CYP21A2, LTA, ZBTB12, MUCL3, SLC44A4, VARS1, DDAH2, APOM, C4A, PBX2, GPANK1, CLIC1, CDSN, SKIC2, AGPAT1, MUC21, BAG6, AGER, LY6G6C, WHR1, MICB, TCF19, AIF1, PSORS1C1, NFKBIL1, SAPCD1, NOTCH4, MPIG6B, HSPA1L, NELFE, TNF, PRRC2A, NEU1, MICA, HSPA1B, LY6G5C, MSH5, EHMT2, LSM2, PPT2, SFTA2, DXO, LY6G5B, HLA-B, POU5F1, LY6G6F, LTB, CFB, EGFL8, TNXB, C2, C6orf15, MCCD1, LST1, C6orf47, ABHD16A, GPSM3

Column: 12885_2016_2899_MOESM14_ESM.xlsx-PCF_Amp_Del-Unnamed_63
Genes (12): TMEM244, C6orf58, SAMD3, L3MBTL3, LAMA2, PTPRK, KIAA0408, THEMIS, ARHGAP18, ECHDC1, MTCL3, RNF146

Column: 12885_2016_2899_MOESM14_ESM.xlsx-PCF_Amp_Del-Unnamed_64
Genes (83): PRR18, ESR1, THBS2, FAM120B, VIP, CCDC170, PHF10, ZBTB2, SFT2D1, TIAM2, SLC22A3, DLL1, RMND1, SNX9, PSMB1, MAS1, FBXO5, RNASET2, MYCT1, FNDC1, KIF25, C6orf120, GPR31, TBXT, TAGAP, PNLDC1, PDE10A, ACAT2, SOD2, MAP3K4, MTHFD1L, MRPL18, TMEM181, WDR27, CEP43, MTRF1L, SMOC2, SLC22A2, TBP, AFDN, PDCD2, LPA, TULP4, C6orf118, DACT2, QKI, RSPH3, TCP1, PACRG, PRKN, RPS6KA2, SYTL3, CCR6, DYNLT2, ARID1B, IPCEF1, GTF2H5, CNKSR3, SYNE1, AGPAT4, UNC93A, AKAP12, SLC22A1, WTAP, NOX3, SCAF8, SERAC1, DYNLT1, RGS17, DCPH1, CLDN20, TTLL2, SYNJ2, IGF2R, TFB1M, ZDHHC14, OPRM1, EZR, PLG, ERMARD, FRMD1, PLEKHG1, MPC1

Column: 12885_2016_2899_MOESM14_ESM.xlsx-PCF_Amp_Del-Unnamed_65
Genes (9): ZNF713, CCT6A, SEPTIN14, CHCHD2, NIPSNAP2, PHKG1, MRPS17, SUMF2, PSPH

Column: 12885_2016_2899_MOESM14_ESM.xlsx-PCF_Amp_Del-Unnamed_66
Genes (34): GRIFIN, GET4, TTYH3, NUDT1, COX19, SDK1, CHLSN, UNCX, IQCE, AMZ1, DNAAF5, PSMG3, MAD1L1, GNA12, SNX8, MICALL2, MAFK, EIF3B, CYP2W1, BRAT1, SUN1, INTS1, ZFAND2A, ADAP1, GPER1, GPR146, MRM2, LFNG, PRKAR1B, TMEM184A, PDGFA, CARD11, CHST12, FAM20C

Column: 12885_2016_2899_MOESM14_ESM.xlsx-PCF_Amp_Del-Unnamed_67
Genes (37): CLIP2, LAT2, POM121, VPS37D, GALNT17, DNAJC30, STX1A, GTF2IRD1, FKBP6, TMEM270, TRIM74, FZD9, BUD23, TBL2, METTL27, GTF2IRD2, POM121C, CALN1, AUTS2, GTF2IRD2B, CLDN3, NSUN5, RCC1L, MLXIPL, ELN, ABHD11, NCF1, TRIM50, BAZ1B, CLDN4, EIF4H, HIP1, LIMK1, GTF2I, BCL7B, RFC2, TRIM73

Column: 12885_2016_2899_MOESM14_ESM.xlsx-PCF_Amp_Del-Unnamed_68
Genes (37): PUS7, EPHB4, PCOLCE, POP7, MOSPD3, MOGAT3, IFT22, FIS1, LRCH4, NAT16, SLC12A9, ACTL6B, CLDN15, TFR2, PLOD3, TRIP6, SERPINE1, SYPL1, AGFG2, MUC17, GNB2, LHFPL3, ZAN, TRIM56, GIGYF1, VGF, ZNHIT1, FBXO24, RINT1, UFSP1, ATXN7L1, AP1S1, EPO, SRRT, ACHE, KMT2E, SRPK2

Column: 12885_2016_2899_MOESM14_ESM.xlsx-PCF_Amp_Del-Unnamed_70
Genes (59): GIMAP4, FASTK, PRKAG2, RARRES2, GIMAP6, RBM33, WDR86, GBX1, DNAJB6, ACTR3B, ASIC3, RNF32, KRABD3, ZNF775, KCNH2, NCAPG2, GIMAP1, RHEB, AGAP3, NOM1, DPP6, REPIN1, TMUB1, UBE3C, GALNT11, CDK5, ATG9B, CNPY1, MNX1, GIMAP7, PTPRN2, GIMAP8, ABCB8, TMEM176B, VIPR2, GIMAP5, GIMAP2, SLC4A2, HTR5A, SMARCD3, PAXIP1, ZNF467, LMBR1, GALNTL5, NOS3, TMEM176A, EN2, ESYT2, NUB1, ATP6V0E2, LRRC61, DYNC2I1, KMT2C, ABCF2, INSIG1, XRCC2, SHH, CRYGN, ASB10

Column: 12885_2016_2899_MOESM14_ESM.xlsx-PCF_Amp_Del-Unnamed_71
Genes (22): DEFA1, DEFB105A, DEFB105B, DEFB106A, DEFB1, DEFA5, ANGPT2, DEFB104A, SPAG11B, DEFB106B, AGPAT5, DEFB103A, DEFA6, DEFB107A, DEFA4, DEFA3, XKR5, DEFB104B, SPAG11A, DEFB103B, MCPH1, DEFB107B
